Paper: PMC11790981
Source: Rummagene, which extracts columns of genes from supplementary tables. Genes are given as human symbols even where the study used another organism, and not in the table's order.

Column: 44318_2024_337_MOESM3_ESM.docx-0-Target_Gene
Genes (30): ACTB ARL13B CANX CENPA CEP135 CEP192 CETN2 CLTC COX8A EZR GOLGA2 H2BC11 H3C2 LAMP1 LMNB1 MAP4 MAPRE1 MYO1C PCNT PEX3 PLK4 PPP1R12C PXN RAB7A TJP1 TOMM20 TP53 TUBA1B TUBB4B VIM

Column: 44318_2024_337_MOESM7_ESM.xlsx-Genomic_Amplificiation_Primers-Gene
Genes (7): ACTB CANX CLTC H2BC11 LMNB1 PXN TUBA1B
